Paper: PMC9530878
Gene lists read by software from the paper's tables and supplementary files (Rummagene). Names were converted to human gene symbols, whatever the organism studied; row order is not kept.

Column: CAS-113-3347-s002.xlsx-Sheet1-Identification_of_the_key_HCC-related_HNRNP_members
Caption: genes (fold change ≥2 and p < 0.05) were identified following HNRNPC knockdown (Appendix **S2**)  Appendix S2  Click here for additional data file
Genes (474): PPIA, SND1, GLRX3, NME1, MRPL13, RBM15B, LSM14A, RPL14, RRS1, CCT6A, DHX15, CEBPZ, RPL29, EXOSC10, ZYX, RPL28, COL14A1, RTCA, FDPS, TFRC, NUDT21, ZC3H14, HADHB, FKBP4, RPL4, ELAVL1, DNTTIP2, ILF3, PES1, SNU13, PTCD2, REPIN1, DDX49, TCOF1, UTP14A, LRPPRC, DHX8, SART3, TXN, NOL6, HNRNPA2B1, UBA1, RPL23, FTSJ3, HLTF, SF3A2, RRP1B, EXOSC9, TARDBP, RBM3, CCDC59, SF3A3, UCHL5, DYNC1LI1, PKM, CSTF1, REXO4, MDH2, UPF1, NOLC1, CTNNA1, DHX30, RPS27A, LSM3, ZFR, YTHDC1, RPL5, BTF3, PUF60, POLRMT, PARP12, RPL8, LSM1, EIF3A, RPLP0, HNRNPC, IGF2BP3, POP1, OASL, RPL23A, SUPV3L1, DAZAP1, PPIB, SNRPD1, ATP5F1C, LUC7L2, CSTB, DEK, RBM6, TNPO1, RBMX, LSM4, DDX27, PDIA3, HNRNPR, WDR43, C11orf68, NOL7, SERBP1, GPATCH4, EIF4H, EIF3D, HDGF, ABCF1, TRIM25, TFAM, SLC25A5, RRP12, RPL24, RSL1D1, FKBP3, ZMAT3, RPL36, ANXA2, PTBP2, PUS1, DBR1, GSPT1, RTCB, RPS15, FUBP3, ZFP36, LSM2, RPL35, RBM22, USO1, EIF3C, TPT1, DIMT1, SSRP1, UTP11, H1-0, NXF1, ARCN1, SYF2, THRAP3, U2AF2, EIF4G2, HMGB2, RPS8, DZIP3, RPL17, NUSAP1, NVL, NOC2L, BOP1, RCC1L, ZFP36L1, HSPB1, CHTOP, MEPCE, PPRC1, MRPL3, FUS, NKRF, FASTKD3, RNPS1, HSPA1B, RC3H2, RPL6, UPF3B, RPL32, DUSP11, HELZ, SF1, C4BPA, ETF1, RPL15, RBM39, RPS21, CPEB3, EMG1, SNRPG, MRPL11, SUB1, TEFM, PCBP2, GNL3, KHDRBS1, UBE2L3, NCBP2, AATF, DHX57, NGRN, SNRPD2, CCT4, RPUSD2, SPATS2, ISG20L2, LAS1L, ADAR, PRPF6, NONO, STXBP1, ALDH6A1, PARP1, CPSF6, DKC1, DDX54, C1orf35, PDCD11, RPL30, NGDN, DDX52, ZC3H11A, EIF2S2, DARS1, SMNDC1, PRPF38B, UTP18, RBM38, TPD52L2, CCDC86, NELFE, RPS2, NOC3L, DSP, MRM3, PABPC1, NAP1L4, PSIP1, ATXN2, PDIA4, MKI67, MAZ, HSPA9, EIF3G, LRRC59, RBM12, YTHDF1, DYNC1H1, MEX3C, SSB, CPNE3, RPL31, RPL19, PEG10, HSPE1, POLR2B, RIDA, SF3A1, RPS4X, RBM4B, G3BP1, RPS24, EWSR1, MRPS28, DDX1, TBL2, LARP1, NOL8, RALY, RTF1, NOL12, MRPS11, PABPC4, ZC3H7B, RPL13A, TSLIG3A, ASS1, NOC4L, ABT1, RPS20, SRP19, ESF1, TRIP6, IGF2BP2, POLR1G, RPL22, RBM34, DDX50, POLDIP3, NQO1, MRPS15, UTP20, SAMD4A, RRP9, MRPL42, YWHAZ, NFX1, FBL, NOSIP, MPHOSPH10, LARP7, SART1, GNL2, DDX21, FMR1, FASTKD1, SUPT5H, EIF4A2, TUT4, GTPBP4, MRPS31, BST2, DHX9, PCBP1, RPN1, SRPRA, CNBP, MATR3, SUMO1, TENT5A, GTF2E2, HTATSF1, MKRN1, RPS26, GSPT2, FASN, EIF5B, DCN, RBM4, SRP72, WDR3, U2AF1, PUM2, DDX10, MTDH, RBM42, RPS3, BYSL, ENO1, UBE2I, LTA4H, MRPL15, RPS10, KIF1C, PEBP1, XRCC6, FUBP1, PUM1, YTHDF3, MTIF2, TES, CASC3, RPS3A, EIF4A1, SEC61B, SUPT16H, EIF4G3, NPM1, SRPK2, RPL18A, STAU2, DAP3, RBMX2, TWF2, PPIE, NPM3, HSPD1, ILF2, TPR, MRPS30, RACK1, PTCD1, AQR, RBM28, MRPL4, R3HDM1, TCERG1, YTHDF2, GRB2, SEC23IP, SRP14, RPL7A, R3HDM2, ADARB2, MEX3D, MBNL2, ACTN4, CCDC47, SERPINH1, HNRNPA1, ALDH18A1, FXR2, LRP1, HSP90AB1, DDX41, PRDX1, DDX18, UBAP2, ERAL1, RBM15, CSRP1, RPL7, AGO2, GRWD1, SSBP1, STIP1, MFAP1, ZC3HAV1, SLBP, RRP1, SF3B2, PWP2, RTRAF, SRP54, RIMS1, SF3B4, PA2G4, TRMT1, NOL11, MBNL3, RBM19, DUT, RPL10A, CANX, ACAA2, PUS7, FNDC3B, YARS1, ZC3H15, DHX16, FXR1, HSP90AA1, YBX1, TNS1, SYNCRIP, HSPA8, SORBS2, TASOR, MRTO4, NSUN5, CDC42EP4, ADK, PSMD4, RPL27, RPS5, UBAP2L, CRKL, PTBP3, RPS15A, RBM10, RAN, CKAP4, DDX56, MTREX, FASTKD4, PARN, MRPS7, STRAP, RPP30, SYNE1, FNDC3A, GRN, HERC5, LGALS3, SRRM2, NAT10, CAPRIN1, FASTKD2, RTN4, EIF4A3, BMS1, EIF3H, SLIRP, RPS7, TIAL1, NUCLEOLIN, UBFD1, PTBP1, HNRNPA0, HNRNPU, TUT7, IMMT, CSTF2, CLNS1A, MAP4, HUWE1, HEATR1, EIF2S1, KHSRP, PRPF31, POU5F1

Column: CAS-113-3347-s002.xlsx-Sheet1-Unnamed_2
Caption: genes (fold change ≥2 and p < 0.05) were identified following HNRNPC knockdown (Appendix **S2**)  Appendix S2  Click here for additional data file
Genes (22): PCBP2, HNRNPA1, HNRNPAB, HNRNPC, HNRNPF, SYNCRIP, HNRNPH3, HNRNPH1, HNRNPL, HNRNPM, HNRNPH2, PCBP1, HNRNPA2B1, HNRNPD, HNRNPA0, PTBP1, HNRNPK, FUS, HNRNPR, HNRNPU, HNRNPA3, RBMX

Column: CAS-113-3347-s008.xlsx-Sheet1-Differentially_expressed_genes_following_HNRNPC_downregulation
Caption: Appendix S3  Click here for additional data file
Genes (422): VWA5B2, LMBR1L, FOXR2, INSYN2B, AMH, IFITM1, CSDC2, TEKT2, WNK4, RNGTT, MAN1A2, HOOK3, HOXB4, GNMT, TYMP, PABIR3, FGF13, INKA1, ZNF433, MAFA, EEA1, HOXB5, RNASE1, IDE, BOLA2-SMG1P6, PAQR6, NUTM2D, LZTFL1, PDE8A, C12orf76, ABCC11, USP18, REEP1, NOXA1, GLS, PDK1, AGL, CMPK2, SLC8A2, SMIM18, JUP, DDO, RXRG, DRC12, DAAM1, NPIPB2, ALPG, IGFBP6, CFAP263, EXOC3L1, KLHL3, TFAP2E, ADAM8, IFI35, LY6E, ZNF684, TTC27, RTP4, DHRS2, NALF2, SDCBP2, ARL13B, HPD, IQSEC3, HCAR2, ZNFX1, BCLAF1, HOXB8, DHX58, YPEL1, RP1, ANKRD26, CYP2W1, NGFR, BTK, IFNB1, GPM6B, ATP7A, PCDH12, PIK3C3, VGLL3, PLIN4, TNFRSF8, HAS3, ATP2C2, CCM2L, ZNF880, COBLL1, PLAAT4, DCHS1, FBXO2, CAND2, WDR97, C20orf204, SLC51A, PLXNA4, AFF3, JPH3, SCG2, TEX19, ADRA1D, PRMT3, CNIH2, IL18R1, RASGRF2, LACC1, P2RY6, NR1I3, HLTF, NMD3, GBP4, LMNTD1, QRICH2, PCDHAC2, USP8, MRE11, EVI2B, MROH8, ARCN1, MC1R, SCNN1D, HOXB9, EDN1, DTWD2, SLC46A3, CAVIN2, MTUS2, CDH23, RPS10, RSBN1, IL22RA1, RSAD2, CCDC18, ZBTB32, TMEM229B, MFN1, UBL3, CEACAM1, LAPTM5, C1S, C14orf93, ZNF141, C8orf76, C19orf38, NRN1, PROCA1, RTP3, KIF5B, LRRC37A3, TGFB2, NUP210L, SLC26A2, THEMIS2, SLCO2B1, FERRY3, ADAP1, SEMA3C, HIF1A, RNF150, RTL9, CEP128, PPIP5K2, NAV3, HDAC9, PROM2, PTGFR, KLHL11, IFNLR1, HERC3, SARM1, IFIT3, NCF2, CXCL11, GRIP1, MAGIX, STX1B, OR52A1, SERINC4, AP4E1, CACNB2, OPN1SW, ANLN, KCNN1, MX2, SLC4A7, DMXL2, PRSS27, ANGPT2, MINDY2, SNRNP48, GRAMD1B, ACSM5, CCR3, FGF22, SFTPC, CA13, MPP7, HTR3E, APOC3, RAET1L, CILP2, GOLGB1, ARSJ, SASS6, DLGAP1, XPO1, WRNIP1, SPTBN5, HS6ST3, UBA7, HAUS7, MUC12, KIF20B, CYTH4, UBE2L6, CETP, SLC5A3, SLC27A5, UGGT2, OCLN, TUBA8, SNX16, VANGL2, SH2D3A, CHMP2B, ANGPTL4, SLC9A2, LGALS9, CCDC154, AMN, C1R, CFAP97, ECM2, ISG20, USP34, SCX, MYLK3, N4BP2, KLC3, TTC21B, MAP7D3, ANKFN1, TMEM163, HOMER2, ADM2, TNFSF10, HERC5, HCAR3, STARD3NL, PTPRCAP, NHS, SEPTIN4, IGFALS, SAMD5, SNORC, HOXD12, ATP4A, PLEKHG4B, ALPP, DDX52, C3, EDNRB, CFAP70, KCNK7, NEIL1, KIAA0586, CDYL2, IL20RB, BBS7, SERINC1, ZNF738, ISG15, ABRAXAS1, SLC7A11, DNM1, APOL1, CCDC194, PDE2A, TAPBPL, MTMR6, SRPK1, DOK3, ECD, TSACC, AWAT2, CXCL10, OAS2, ZNF469, SOCS1, VPS13C, CEP85L, GIN1, PSD3, CHAC1, TRIM74, ACSBG2, BTN3A1, COL14A1, REL, APOL3, POLK, OAS1, BAHCC1, PHOSPHO2, BCKDHB, IFT81, SLC33A1, FAM221A, PODNL1, SLC15A3, CALHM5, SMC5, KCNV1, SLC7A2, DNAJC10, TMEM135, GBP5, ATAD2B, SFTPA2, CASP1, WRN, ZNF624, NIPBL, TECTA, BRIP1, UACA, ZNF467, ETNK2, GDF15, IL11, DDX60L, SMTNL1, ARHGAP9, ARHGAP18, ZEB1, SDS, AGTPBP1, MTO1, CEP44, UNC5B, IFI6, FGD4, DLG3, TRIM22, HCFC2, POU2F3, EXO1, CALY, MYO7B, PALM2AKAP2, DLK2, TPP2, EDIL3, COX14, COL4A3, SIGLEC15, ATAD3B, CEACAM19, INTS2, ZBP1, DKK1, PLAAT2, HHIPL2, KLF4, ZNF487, IFNL1, VAMP5, RHEBL1, TRANK1, TLCD3B, ZNF132, SLC5A11, GRIN3B, LAMP3, HOMER1, SLC16A6, RIPOR2, ZMAT3, ERI1, TRIM73, CEP350, RAD18, PNPLA8, KCND1, GLMN, LRRC14B, NEK4, TRPV2, AOC3, B3GALT5, GPR75, CSPP1, GPX3, HSH2D, DNASE1L2, SERINC5, CEP83, IFIT2, FRMD3, ACTR3C, NEK1, UGT3A2, PLCG2, BKGD, NEXN, FILIP1L, PRORP, MARCKSL1, CCNA1, ACTN2, OASL, SLC25A40, B3GNT9, ARHGAP40, ZNF439, SFTPB, LCA5, LRG1, RASL10A, TUT7, CREB3L2, SFTPA1
